Paper: PMC4268334
Gene lists read by software from the paper's tables and supplementary files (Rummagene). Names were converted to human gene symbols, whatever the organism studied; row order is not kept.

Column: v1.xml-Table_1-Gene_Abbreviation
Genes (10): PDYN GRIN2B CTNNBL1 CAMTA1 HTR2A CLSTN2 PRKCA SYNJ2 WWC1 GRM3
